Paper: PMC7005669
Source: Rummagene, which extracts columns of genes from supplementary tables. Genes are given as human symbols even where the study used another organism, and not in the table's order.

Column: MGG3-8-e1053-s005.xlsx-Sheet3-Unnamed_1
Caption: results from 31 diseases where two or more carriers were found are shown (Table **S5**)  Click here for additional data file
Genes (19): CFTR ELP1 PCCA PMM2 OAT MEFV DYSF G6PC1 GNE RAPSN GJB2 USH2A GALT DHCR7 PCDH15 CERKL EYS PAH DNAH5

Column: MGG3-8-e1053-s005.xlsx-Sheet3-Unnamed_3
Caption: results from 31 diseases where two or more carriers were found are shown (Table **S5**)  Click here for additional data file
Genes (31): PCDH15 GJB2 CFTR EYS ATP7B GBE1 BLM CYP11B2 DHCR7 GNE PMM2 DYSF G6PC1 OAT USH2A SEPSECS AGL ELP1 MEFV ABCC8 OPA3 CERKL F11 PAH GALT PEX6 TYMP ATP6V1B1 PKHD1 RAPSN DNAH5

Column: MGG3-8-e1053-s002.xlsx-Sheet1-Unnamed_1
Caption: half of the panel conditions, and several homozygous individuals were identified as well (Table **S2**)  Click here for additional data file
Genes (39): MEFV GNE ATP6V1B1 OAT TRMU ARSA MTHFR PYGM ABCD1 RARS2 ATP7B USH2A MLC1 MED17 FAM161A NDUFS6 EYS CYBA AGL LIPA ASNS HEXA RAG2 CERKL GAA PEX6 CTNS OPA3 TECPR2 PAH NTRK1 DYSF FANCA ATM PUS1 SEPSECS TYMP CYP27A1 VSX2

Column: MGG3-8-e1053-s001.xlsx-Sheet1-Unnamed_2
Caption: the SMJ individuals was analyzed for 107 selected variants from 40 disease genes (Table **S1**)  Click here for additional data file
Genes (40): PAH PUS1 AGL CYBA OPA3 NDUFS6 ARSA GAA ASNS NTRK1 MED17 CTNS SEPSECS RARS2 FANCA ATP6V1B1 MEFV LIPA CYP27A1 MLC1 ATP7B ABCD1 FAM161A TECPR2 RAG2 PYGM OAT DYSF GNE AIRE EYS TRMU ATM USH2A CERKL MTHFR VSX2 TYMP HEXA PEX6

Column: MGG3-8-e1053-s004.xlsx-Sheet3-Unnamed_1
Caption: Observed carrier frequencies for the set of 96 diseases are shown in Table **S4**  Click here for additional data file
Genes (55): G6PC1 POMT1 LOXHD1 TCIRG1 ASNS OAT CTNS ABCD1 DHCR7 GNE PYGM NR2E3 PUS1 TYMP PRRT2 ELP1 PAEP SMPD1 VPS13A RAPSN MCOLN1 MEFV PEX2 CFTR DNAI2 DYSF NDUFAF5 VSX2 SLC35A3 EYS PAH FAM161A FANCA BBS2 USH2A DNAI1 DHDDS GALT PCCA MID1 DCX VRK1 DNAH5 GJB2 CERKL CYP27A1 HPS3 CPT2 PHGDH PMM2 HEXA PFKM PCDH15 MLC1 RARS2

Column: MGG3-8-e1053-s004.xlsx-Sheet3-Unnamed_2
Caption: Observed carrier frequencies for the set of 96 diseases are shown in Table **S4**  Click here for additional data file
Genes (94): GBA1 ABCC8 COL4A3 GALT PYGM MCOLN1 VPS13A ASPA BLM ATM RPE65 SUMF1 PMM2 MEFV VRK1 EYS TMEM216 ATP7B PHGDH GAA FANCC MTTP TCIRG1 GBE1 CYP11B2 VSX2 OPA3 PAH LOXHD1 LDLR PEX2 FAM161A CFTR AGL GJB2 TRMU CPT2 PEX6 CLRN1 RTEL1 ARSA NR2E3 ABCD1 TYMP ELP1 CYBA HOGA1 NEB G6PC1 PUS1 DNAI1 DHDDS RAPSN DHCR7 DYSF BBS2 HBB HPS3 TECPR2 SLC35A3 SMPD1 PKHD1 CERKL RARS2 OAT PFKM NTRK1 ADAMTS2 USH2A F11 DLD FANCA DNAI2 LIPA MPL ASNS NDUFS6 ATP6V1B1 CYP27A1 MTHFR SEPSECS CTNS AIRE PCDH15 MLC1 GNE BCKDHB HEXA RAG2 DNAH5 FAH FKTN NDUFAF5 MED17

Column: MGG3-8-e1053-s003.xlsx-Sheet1-Unnamed_2
Caption: targeted NGS test, a set which was supplemented by another four SMJ disorders (Table **S3**)  Click here for additional data file
Genes (55): PEX2 RARS2 USH2A DYSF FAM161A TCIRG1 ELP1 SLC35A3 PMM2 NR2E3 DHDDS LOXHD1 ABCD1 GALT DNAH5 GNE VSX2 HEXA PUS1 PAEP PHGDH NDUFAF5 VPS13A EYS MEFV DNAI2 CTNS MLC1 CFTR PYGM FANCA MCOLN1 OAT DNAI1 PCDH15 CPT2 PAH BBS2 DHCR7 MID1 CYP27A1 POMT1 DCX ASNS PFKM RAPSN CERKL SMPD1 HPS3 PCCA VRK1 G6PC1 SMN1 GJB2 PRRT2

Column: MGG3-8-e1053-s003.xlsx-Sheet1-Unnamed_4
Caption: targeted NGS test, a set which was supplemented by another four SMJ disorders (Table **S3**)  Click here for additional data file
Genes (96): PAH AGL MTTP PEX6 HEXA OPA3 ASNS ELP1 FAM161A F11 DHDDS GBE1 LIPA SEPSECS PMM2 COL4A3 RTEL1 EYS GALT MTHFR PEX2 TMEM216 ATP6V1B1 NEB HPS3 FKTN CYP27A1 ATM DLD MPL LOXHD1 HOGA1 OAT MCOLN1 USH2A FANCC SMPD1 PKHD1 DNAI2 NDUFAF5 G6PC1 CFTR NDUFS6 CTNS GJB2 NTRK1 ADAMTS2 TCIRG1 DNAH5 ATP7B PFKM TYMP GNE PHGDH RPE65 ASPA GBA1 VRK1 MED17 DYSF RARS2 TRMU SMN1 VSX2 NR2E3 GAA MEFV FAH ABCD1 CLRN1 CYBA BLM ABCC8 BBS2 CYP11B2 CERKL FANCA FMR1 RAPSN AIRE MLC1 SUMF1 PUS1 RAG2 DNAI1 SLC35A3 PCDH15 VPS13A DHCR7 ARSA LDLR HBB TECPR2 BCKDHB PYGM CPT2

Column: MGG3-8-e1053-s006.xls-novel-Unnamed_1
Caption: novel likely pathogenic variant, and a subset of recurring variants is presented in Table **S6**  Click here for additional data file
Genes (10): PCDH15 USH2A DYSF PEX6 DNAH5 NEB DNAI2 EYS VRK1 PYGM
